Source: Rummagene, which extracts columns of genes from supplementary tables. Genes are given as human symbols even where the study used another organism, and not in the table's order.

Genes (681): TYW3 MGA TMEM41B RBM14-RBM4 PDLIM5 SSBP3 GPHN NUDT22 PARD3 BLVRA PCDHA4 PYCARD ERV3-1 SLC26A6 RAD54L MAN2C1 BTF3L4 ARAF APEX1 RASAL2 KLHL13 ARHGEF11 SAMD8 ZFX CDK6 TSC1 SLC33A1 AKAP13 NPR3 NRP1 FBXW8 IMPA1 ATG4C TACC1 FAM111A PMEPA1 RIC1 BAG5 BACE1 FAM217B LRRC42 TRIM13 ORC4 ENC1 LDLRAD4 NKAPD1 MAPK7 MIF4GD ERN1 MSL3 SC5D ZNF557 OGDH BICC1 USP15 PCDH7 SMPD4 POPDC1 RNF152 CHD2 TULP4 STAG2 CAMTA2 CD47 CMTM4 ZNF821 NR6A1 CRELD1 CDC25A TBC1D14 SF1 RBM47 IL16 DENND2C MBD1 KAT6B LAMA4 NSD1 UBE2I ZNF506 ZNF146 FANCI SH3D19 EOLA1 EIF5 RABGAP1L PLEKHB2 RHEX ABCA2 RAPH1 RTN4 PLEC KIAA0586 COL25A1 PLEKHH1 PJA1 TCEAL1 IFT56 PURG RUNX1 EIF1AD KIF18B NPL PARD3B OSBPL3 IFT80 NSD2 UHMK1 KIF13A TBC1D8B DDX11 PRKD2 AGAP5 SEC31A ZEB1 PLCB1 HIPK1 SLC11A2 QTRT2 FBXO25 GPRASP3 KANK1 TRIM24 ZFYVE9 STAT2 MORF4L2 RPS14 ANKZF1 KIF2A OSMR SHTN1 COL4A5 ZDHHC8 ZNF699 MAP3K8 LIG4 PDPK1 CLEC16A ZFP64 CSNK1G3 RBM39 ACP2 UBR2 AKR1E2 FDPS PPP1R12A FAM222B EEF1D RBM17 TCF4 ATPAF1 RUNX1T1 ALG13 TSEN2 NIPA2 RPAP3 ZNF507 PCBP2 ZNF407 PPP2R2A SORBS2 DPP8 AGL ZNF30 FAM135A MBNL1 KIF21A RPAIN SPNS1 GSTM1 BBS9 MIDEAS NEIL2 ZNF484 NBPF3 CACNA2D1 DYSF TEAD2 CARD8 SLC30A5 COG5 ZNF655 RRM2 CSAD SCML1 NRP2 ZNF559-ZNF177 SP1 MXI1 EIF4E ZDHHC4 GPD2 GABRB3 ALG3 UBE3A RND3 NCOA2 SYVN1 LANCL1 POT1 RNF41 TGFBRAP1 PHC2 BMP4 NOL8 MYNN UBE2A ITPK1 UBA3 MECOM SPECC1L TRA2B TIPARP SLC30A6 SELENOF CCDC51 SYT14 ORC1 HIPK2 POM121 ARHGEF2 SGO2 ZNF274 PDE3A ZNF566 PANK2 SF3B1 GIT2 KRIT1 QPCTL TCOF1 FKTN DENND4A DGKH PDE4D TDRD10 SOX6 TFG GIGYF2 ARMCX5 NSL1 HMGA1 DAP3 RAPGEF6 AHI1 ARHGEF12 SEMA6D FMR1 SLITRK4 PPP3CB MAX VIP RAB39A CTDSPL SFI1 NETO1 NHSL2 POMK EPDR1 NF1 NOMO3 GCOM1 MME ZRANB2 CUL7 SIRT2 EFEMP1 NEK2 PHKA1 EGF SHC1 FAM156A SIRT5 ZNF780A ADAM12 ACP1 ZNF138 DNM2 IL6ST SRCAP ZNF85 OSGIN2 GSN YY1AP1 HIPK3 AKT3 SLC7A7 RHOT1 CDKL5 GABBR1 GCFC2 GTF3C3 PDK2 OPA1 FCAR TLCD5 BCAT1 MBOAT7 LEPR TCTN2 CRTC3 KIAA1958 NCOA3 ATP6V0A1 ATE1 ZBED6 TDRKH LRRFIP1 SNX18 DCAF17 STARD13 COL6A2 FNDC3B SERPINE2 WASF1 ARL8A MARF1 NGLY1 GLRX3 NEDD1 PHF6 CSK RB1CC1 TMEM259 RIF1 ENTR1 PKD1 DYNC2H1 MTCL2 PYGO1 GPRIN3 CAMK2D NRCAM C5orf24 GOLGB1 APP SSX2IP PCYT1B ZNF347 ZNF829 UBQLN1 ZSCAN2 ZNF706 MACF1 FREM2 CDC25B STAU2 WNT5A SAFB C21orf91 MAD1L1 MINDY1 SLC7A2 SNUPN UBE2D2 DCAF6 NUDT6 CSNK2A1 ALKBH2 RFC3 ZMYM5 ZNF620 PLEKHA8 SMG7 ZNRF3 DMXL2 KALRN DIAPH2 HPSE ZBTB43 GREB1L ZNF718 SLC12A6 VPS13A ZNF623 TCHP SERPINB6 PTBP3 TNPO1 ZYX SLC8A3 SPAG9 TM4SF18 BRPF1 SMC2 DAB2IP RRM2B CGGBP1 TJP2 SIRT1 MAML2 SEL1L KLC4 ATP6V1H CCP110 ZNF611 PRICKLE1 ANKHD1 LRSAM1 TRIQK KMT2E SEC14L1 CTNND1 HNRNPF ASAP2 SLC35B3 PPP1R12B PHETA1 DNAL1 DAZAP1 ATF7 GRB10 RAPGEF1 UBAP1 MAP3K7 PCID2 ZNF414 NCOA1 TBXAS1 HDGFL2 VEGFA COMMD5 GSTCD TNIK TCF7L2 ANGPT1 SYNE2 RASSF1 FLII PCDHB8 RYK ABL2 HNRNPA1L2 SYNCRIP RRP12 BIVM ZMYND11 SLC2A14 CNOT1 DDI2 ARL10 NEK4 DYRK1A GXYLT1 DCP2 PLPPR2 GLT8D1 GMNN TMEM51 ANTXR1 SUCO PABIR2 ALDH1A2 VPS13B ZNF81 DLC1 DOP1A NAV1 RPS6KA5 TUBB3 ILF3 CNOT4 SLC35E2B ZSCAN9 TTC23 VARS2 ARL2 PHYHD1 PPHLN1 DLGAP4 HEMK2 ELOC LIN54 ARL5A TINAGL1 ELOVL1 CEP120 TANK ACSL4 BRD2 PCDHAC2 FAM76A PUM1 SLC46A3 KLF8 ANAPC10 SGMS2 VANGL1 ZNF816-ZNF321P SUSD4 PEX11B FBXO11 ATP7B KRABD4 ZNF74 VEGFB PCGF5 GPR85 NFKB1 ZNF605 LDLR CTIF ARHGDIA FN1 PRKAR1B CHD8 SLC25A14 L3MBTL3 SMAD2 TUBD1 MIMS1 LPP PKIB ZMYND8 FAS STX16 CUL3 HINFP ASAP1 ELMO2 CARHSP1 SLC4A4 CREBBP PALM2AKAP2 ZNF746 IL6R CLDND1 VWA5A PIGN GCAT MED23 KAT6A TENT4B IFT74 MIA2 ZNF33A ABI1 RAC1 GPX1 VSIG1 TMED8 BAGE GRSF1 ZBTB37 CD83 SULF1 DNAJC21 CEACAM1 AMT MYO19 MKNK1 PREX2 NFIB NECTIN3 NCOA7 RBM10 MATR3 SPTBN1 RNF38 PPFIA1 PNPLA8 PDCD6IP EPB41 SLC35G1 MTF2 ZKSCAN7 LYN VPS13C PEG3 NDRG3 MAP4K4 MTFR2 EXOSC3 TNRC6B IRAK3 ALG9 CCNJ FGFR1 SYNC MYCBP2 GBF1 ATRN ARID4A ZNF260 SORCS1 TMEM164 CALD1 VEPH1 ROBO1 RAB5B CLCN5 LCORL LEPROT PROX1 RNF146 ZNF430 SLC38A1 CDYL2 ZNF568 HYI FLNB DICER1 PCMTD2 EIF4G3 EDC3 STAT1 FIGN ZNF664 PEX26 GAA PLD2 GCLC MCTP1 TRIM39 PCDHA12 TRMT1L NDRG2 RO60 ATP11A ERBB2 MRRF TNRC6C FRS2 BTBD8 PTPRD SLC38A6 H2BC5 NAV2 NIN SORBS1 VIPAS39 CLDN12 ADD3 DSP CC2D2A DOK6 SRRT HIF1A MID1IP1 ZNF483 CD109 ACVR1B TAOK1 PTK2 USP48 SUN2 THSD4 RASSF8 MFSD11 RBM38 RERE RAP1A C9orf72 NCOR2 SYNJ2 SLC16A7 ZFAND6 MAP3K4 BTBD19 MAMLD1 GPSM1 WDR5 FBH1 SYNM PPFIBP2 EDNRB BCL6 ARL13B PPP2R5C CLASP1 FPGT LIMS1 AGO2 NBR1 GPR155 HMGCR TBC1D5 PAN2 TTLL7 TIE1 TSC22D3
Column: 12931_2026_3709_MOESM1_ESM.xlsx-up_at_6_h-gene

Genes (409): SCNM1 IL6R FGFR1 GHDC IQSEC1 RAI2 TDRD10 CELF1 ASB3 RAB34 AURKB BRD9 ZNF605 RBM47 ANAPC10 BTG3 PIGA ENTR1 FOXM1 CLEC3B ICAM2 TRPT1 PXMP4 PSMG4 ATG4C SIRT4 MT1F AXL NAA38 LDLR RPAIN TPCN1 PLPPR2 MSL2 ALG13 MYB PCDHA4 SLC35C1 ZNF506 PNPLA6 HES6 GUK1 ASRGL1 CDK5RAP1 FAM219A DEPDC1B GINS3 DUSP10 LRSAM1 CAPRIN2 ENC1 CAMTA2 TLE5 ARID4A PCMT1 HIPK1 MATN2 MFAP3 ZNF438 ATP5MC3 STPG1 DMTN ZNF524 FOXRED2 PYGL VPS37A RPS14 IP6K2 STRN4 SEC14L2 CYBC1 CUTA USF1 NDUFC2-KCTD14 RARG ACADM ELAPOR1 GPATCH4 MBNL1 VEGFB RPL10 PPP1R14A ZNF620 GEMIN7 AGPAT2 ZSWIM8 LGALS3 MICOS13 HTATSF1 KAT5 MRPS12 EGF RAB24 CACNB3 CNOT2 PEX39 ILF3 DAXX PIGF ARL8A PBX3 MRPL52 DIAPH1 ZNF226 LIMCH1 SCGB1A1 CRELD2 GGA1 LRRC42 SYVN1 ZNF274 ATF7 TMEM51 RPS6KA2 PNPLA8 RAP1B DYSF PRKAR1B DPYSL2 CREM PTPRD VHL ARL6IP4 NHERF2 SEMA5B CASP10 PCGF6 C1QTNF3 PCTP SP1 TRIM13 GSTM1 FKBP2 NUDT22 NABP1 MILR1 IKBKB VCF1 PMS1 PARP9 MFSD11 WWP2 PYCARD CDC50A ZFYVE21 PML PTPN12 KLC2 SLC66A2 MEX3D ZNF484 C8orf82 HSPA12B SAFB ZWINT A1BG ATP5MF TIAM2 HDAC5 ZNF707 AIF1 KRABD4 ATG4A MECOM RABEP1 HYI ELP5 RANBP6 ITPK1 RALY ZDHHC16 OS9 CHMP5 RPP25L RPLP1 PPP6C AMHR2 IFT122 ZNF135 SLC35G1 SLC7A7 TCF4 MBD1 TTC39C ZNF593 FAM241B GCLC RNF40 NTM SLC26A6 TCOF1 PRKD2 PLAGL1 CCT7 ACY1 RBIS TUBD1 SLC50A1 MRPL55 ERP29 RBM10 CENPS-CORT ZDHHC13 RPL32 ADCY4 ERCC1 CAPS TM2D3 COMMD5 RBM38 TOX2 PKN1 PPAN-P2RY11 TCIRG1 PCYT1B CHKA CD164 CENPA GMPR2 RPAP3 PTPRCAP TMEM240 TEX101 EPB41 PRR5 FKBP1B ZMYM2 MARCHF2 BMP4 CPNE1 CFAP53 ZNF195 FLII ZNF276 MTHFD1L PKIG SLC4A4 PRR3 PSMA4 REX1BD BCL2L11 BRF1 CSAD PAFAH1B3 BLCAP ZBTB43 NNAT SMUG1 SHMT2 SAR1B EIF1AD CSNK1G3 RAD9A ELAVL2 CD200 DYNC2LI1 KDELR3 RWDD3 ZNF74 INAFM1 ATP5PF HK1 TDRKH CNRIP1 C3orf18 SENP7 EEF1D ZFAND6 CREBBP NFU1 UTP14A CLCF1 TOM1L2 YPEL5 NIF3L1 GDI2 ANAPC11 ANGPT1 TRPC4AP GOSR2 TRIM65 ACVR1B RAPGEF3 LTAP1 BCAP31 RAD54L ZNF502 PMF1 ABHD11 BCAT1 ARSA BABAM2 NDRG2 TSC1 ORC3 DTNA NQO1 BBC3 MEN1 FIP1L1 H2AZ2 TINAGL1 SPHK2 RBM6 MYADM CAMK2G EFNA1 ZKSCAN7 IP6K1 SPOP SNCAIP FAM111B SRGN SPECC1L OGFOD3 WDR76 MAP3K8 RAP1GDS1 THYN1 PCSK6 NCOA1 WRNIP1 RNF214 BCAR1 PACRGL EOLA1 ZNF146 ATF4 PPHLN1 IMMT SORBS1 QPCTL MAP4K4 ATP5MF-PTCD1 SMPD4 BACE1 AMACR RFXANK GSN ASCC1 CDKN1A HOMER3 EHMT2 PAN2 CD58 ODF2L CD59 SCP2 S100A6 TARBP2 DAGLB PSMB5 PRICKLE1 MAGED2 TRAF5 FKBP7 BRCA1 DNAL1 METTL25B CD55 NADK ATP1A1 KLHL2 YY1AP1 ARMC5 ZNF48 MTMR14 CELF6 SCRN2 SYNE2 GPR85 ZNF302 BCAM BSDC1 NSUN5 ACIN1 PJVK IDH3B HPSE BIVM GAA ANTKMT TROAP TCF15 NDRG3 PIGQ ZNF682 ATE1 IGF2 STK3 GMDS RNH1 APRT CKAP2 TMEM134 MRPS33 STOML1 CYREN THRA IQCE WRAP53 SPIN2B FBXL5 ZFYVE27 SMAD2 DUT DMAC2 CACFD1 SIRT2
Column: 12931_2026_3709_MOESM1_ESM.xlsx-down_at_6_h-gene

Genes (1042): H2AC8 CHCHD5 PABIR3 MAP1LC3A EXD1 SRSF11 SBNO2 LAMTOR2 RFLNA RPS19BP1 MED24 FBXO27 RPL31 CNOT10 ARHGAP45 COQ8B MTRR CCL22 NFKB2 FAM135A PTPRN SRGAP2 STAT2 SVOPL CYB561 LMLN GRB10 TMT1A NNAT IPCEF1 GREB1 NCOA1 SMCO4 VSIG1 TBX2 PEX12 TNFRSF9 NRSN1 MAX ZCCHC9 CBR1 TMEM186 ANAPC11 PDE11A TMEM143 PHF10 RNMT HDAC5 MGAT1 H2BC5 CADM1 ARHGEF1 IFI27L2 BABAM2 DYNC2LI1 AQP6 MED15 NLRP12 UBOX5 TMCC2 STRIP2 COASY KREMEN1 MIX23 GATD3 RPGR TMEM131L SEC24C DNAJC24 ZNF280C SH3GL1 RPH3A ZBTB3 MYO6 LMX1B TMEM213 ZNF483 CCDC136 TMC6 CLSTN1 RAPGEF6 KLRD1 INAFM1 KRABD4 SCML1 ENDOV CBFB PROM2 ANKRD36B ZNF76 RNF7 PELP1 BICRA MAD2L2 ACOT9 PTK6 PHPT1 SDCBP RHEBL1 NAIP NPFFR2 CLDND1 ZDHHC16 NFX1 RHBDF2 TMEM106C TBC1D5 ZNF85 SETBP1 GALNT8 FOXL2 NRGN PHF7 MAB21L3 LANCL1 GPATCH4 ARID4A RNF8 SHROOM4 MED27 APOL6 PSMB5 GNG10 KCTD15 DAP3 PLA2G5 TCIRG1 RTN4R CD164 CCNJ ZBTB14 H1-2 PTPMT1 GTF2A1L NUDT9 SIRAL2 RAI14 RASSF7 TM4SF4 MAGEA10 NFATC3 GATA3 GGCT PCYT1B CXCL16 MMP9 SHROOM1 TMEM120B ERICH5 EPCIP SIRT2 MAPKAP1 TMEM158 FAM156A CAMTA2 ZFAND2B FAM9A THOC2 ZNG1A CD300LG CAPRIN2 MAFF CC2D2B MAP4K4 MTIF3 PLLP AP2A2 L1TD1 FAM89B GSDMC STX1B TBC1D10C ARFIP2 CCDC80 UNKL ATP6V0B NUGGC DGKB EDF1 MS4A10 TRMT10B CDK5RAP2 IL17RE MLH3 ZNF835 CREG2 PRKAR1B LRRFIP1 SLC26A6 SYNE2 C17orf58 OGDH NOTCH2NLA TAF15 SPN ELOVL5 CHST1 BRD9 AIFM1 PARP3 ELOB COX16 ANKRD37 ACAA1 CFAP57 TSSC4 MARF1 MEFV TIPE1 ADSS1 SLC29A1 ITGAX MOB1B C9orf72 MYLK3 MPL ATXN2L ATP5F1D IFNAR2 SPSB1 SEZ6L2 LDHAL6A RUMY4 AP3D1 AARD TTC8 FAM204A RBM25 MEF2C MCFD2 WDR45 PAFAH1B2 ANKHD1-EIF4EBP3 ZNF274 MLANA VEGFB GABBR1 ADRA1A RBM41 COL6A2 SLC50A1 POLR3GL BSDC1 CLEC16A JHY TPCN2 ASRGL1 BAX TRIM13 PXN POLR1H NHLH2 UIMC1 SLC25A45 CCNQ ATP13A2 FAM161A MBD1 PRR5L PPCDC ATF6B GALK1 BCAR1 XAF1 ARFIP1 HOXB5 NOM1 FIGNL1 LUC7L3 NGLY1 IMMT KLHL2 HSD17B13 SLC5A12 MANEAL MAP3K15 CARHSP1 TRIM24 ZNF471 NENF ZNF493 ENDOG OGFOD3 WDR27 TNFRSF12A ZNF16 LMF1 HMGN5 CEACAM5 ZNF780A ARMCX5 ASCC1 ANXA11 NOP16 RPL36 RNPS1 NDUFAF8 CREM TCEAL9 DNM1L UBIAD1 KCP RAD51AP1 PRDM2 ADGRF5 HNRNPH3 HNMT S100A4 SLC35E2B KCNN3 NVL PDCD2L CHST6 PHKG2 IL12RB1 TSC22D3 APLP2 RAB3A EPHX2 AURKA MLLT1 WNT11 AFG1L SLC9A4 IFNLR1 NBPF10 CIB2 ZSCAN9 RASSF9 ARMCX3 SIGIRR RFC5 RPLP1 CCDC124 ALPL C1QTNF3 TVP23C MAP7D3 FPGS TYW1B TMEM205 LYSMD1 RHOC SIRT5 DDX39B DEMA1 PLAAT3 HMGA1 TMBIM4 METTL27 FUZ LY96 SCAF4 TAF3 GRIP1 MSRB3 LAMP3 DBNL PDLIM5 WDR31 RNF138 EHMT2 METTL22 PSMG3 ULBP2 CTDSP1 PML COX6B2 GMPPA C8orf44-SGK3 HES2 GYG2 SMAD6 MIF4GD LDB1 MLST8 PLCB3 ASNS ALKBH4 P4HA1 CCDC25 COA7 RALGAPA1 AURKB SETD3 CITED4 PDGFB RNF166 MINK1 EOLA1 CHEK1 WIPF1 SREK1 ZNF124 MROH8 EBAG9 EIF3C AGBL5 TEX101 C1orf35 OGA DCAF17 RALA MBNL2 FOXM1 PLCD3 SUMO1 KLF2 ZNF548 LYZ LRP8 SLX9 ANKRD26 SH2D3C PLEKHA4 TPM3 CBX6 SYT14 CD3G ZNF594 DAZAP1 UBAP1 IBA57 PLAUR SLC37A2 SLC36A2 RABL2A H1-5 PTCH2 TM6SF1 PCDHB12 TGFB3 ACCS RGS12 PLA2G7 PRPS2 ZNF260 LRRC2 ATP5ME VARS2 MYL10 OLFML2A ZNF595 PSEN2 NHERF2 ARPC2 ILRUN EDNRB SWSAP1 ZNF581 EVA1B IL6R ZSWIM7 ABCC5 GPR155 CYP2B6 MIDEAS AIFM2 ATRIP NFIB DPH7 MACROD1 AKR7A3 OSBPL9 VPS13B SELENOP TRIM34 SEC14L4 ZDHHC3 ZNF563 GPANK1 CAP1 SPIRE1 PLA2G2D CLINT1 TIAM2 SHC1 SOD2 HTRA4 STIL RB1CC1 ACOT1 ENTR1 MAP3K4 ZFP69 TMEM130 NRIP3 RPL13 JADE1 PEG3 CORO2A RAD54B DNAH14 EXPH5 ATCAY NXNL2 PDP2 CXCL8 JAK3 ST6GALNAC3 PAK3 NPM3 TXLNG RPS14 LURAP1 BMP4 BLVRA LMO7 RPL36A TNIK KLC2 PSMB3 LSAMP SETDB1 PICK1 SLC16A14 TSHZ2 PRXL2A PTMS RNASE4 ERG ZGLP1 RBBP6 RNASEH2B DAND5 LEPROT ZNF677 USF1 RBM19 HOMER3 MARK3 ZNF784 SLC66A2 B4GALT3 DCAF11 TRERF1 RHOD PTMA MLLT10 H4C5 ZNF695 RC3H2 GIT2 CDK20 FAAP20 DNAH1 FNDC10 FARP1 ATG4C MAP1B CYSLTR2 PARD6B AP1S3 NOP58 RHBDD2 KCNK6 RPS27A PLTP RNH1 ELAPOR1 CTNNB1 POU2AF1 STAP2 NONO CIAO3 KIAA0586 TANGO2 DCDC2 LRRN4CL RBP1 SMOX CSNK1G3 RNF180 GAB1 STARD10 PHYHD1 TBCEL MYO10 SMIM10 TRIM66 NDUFAF5 RWDD3 ZNF341 ECHDC1 IDNK CELF1 ARHGAP22 DNAJC7 LIX1 INAVA CSAD TMEM129 ZNF83 RAB5C TCF15 SKA1 BBIP1 CYBC1 DYDC1 NEK3 RNASE1 FREM2 CMTM7 CAMTA1 SLC29A2 ALDOA NOMO3 VPS16 SPTAN1 ZNF800 BOLA3 KCNA7 CNPY2 DYRK3 PSMA5 CENPP RGS4 ALS2CL RALY PHF1 HMMR FKBP7 CACYBP XPNPEP3 RNF214 PFDN5 CCL5 IFT81 ZNF692 CHD3 TMEM126B PDCD10 RASGRP4 CCDC122 CELSR1 EDC3 BTN2A2 PGBD1 SYCP2L STMN1 COG7 HNRNPF LRTOMT AFDN S100P LRRC27 ZNF775 UPF3A GMNN OCIAD1 GRIPAP1 MARVELD3 STPG1 PNPLA8 ARAP1 ZMYND8 ORC5 CPNE1 ADARB1 NUDT8 EGF SPINT1 CDADC1 ACTA2 NDUFAF7 REX1BD PABPC4 CLEC11A PPIL2 CMPK2 TRIM41 LMTK1 MTIF2 PARD3B SRRT FHL1 TREX1 TNFRSF14 JOSD2 NDUFC1 ATAD3A GUCA1B ZFAND2A ASB9 HMOX2 LAS1L MELTF PLSCR3 PNKD RTN4IP1 HNRNPUL1 ZNF790 NCOR1 HSP90AA1 STARD13 RPS24 TFIP11 DYRK2 IRAK4 LTAP1 PLPPR2 RNF215 ANKRD17 DNLZ LAMA4 ABCC9 NADK GSG1 PIK3R1 ZEB1 SNRPB ARHGAP6 PSMD13 JADE2 CFAP300 CSKMT COX14 EPPIN CEACAM21 MAP3K3 RAET1E MGA METTL17 INVS ZNF524 PPAN ZSCAN2 ANKRD13B ZMAT3 MYCBP CLDN11 SMAD2 GNE SPIN2B EEF1D PEX11G UBE2S USP4 SMIM24 FAM124A CLEC7A HYI INF2 MED19 DGKZ BRCA1 ANKRD27 GP6 ZC3HAV1L PPEF2 CYFIP2 ZNF250 RABL2B EIF5B ATP6V1H TROAP MYNN CSK ZNF37A RAB13 ZNF234 TLK2 ASB6 GKAP1 GDPD3 C3orf62 CREBBP NOVA1 STRADA ATP5PF ACOT7 WLS CAMK1D ZNF114 XPA CYP27A1 SP100 ARHGAP32 PRKCB NIPA2 MRPL27 PGM3 WASHC2C SLC33A1 PPT2 PSMG1 SLCO4C1 THOC5 APOBEC3F LYL1 EFNA3 RBM39 DHDDS TSPAN4 ATG13 FBXW9 MPND MRPL11 MYO1F DDX19B ITGB3BP SUN1 ZBTB49 PIK3R3 TMEM87A GCSAML MPIG6B HASPIN LRRC32 RP9 STAT3 CA11 MDH1B ZNF70 CLSPN BRD4 ABCA9 FBXW7 ZNF547 CDKN2D PCLAF SEPTIN14 SLC39A11 TMEM45B IKBKB IRX3 C21orf58 BDH1 P3H1 ISYNA1 YAF2 SCNM1 HNRNPH2 EFNB1 CNBP ZNF335 ACTR3B PBX3 ARHGDIA HSPD1 UPF3B ZNF707 DUSP10 NFAM1 CASS4 MRPL22 SLC6A6 SGO1 FRAS1 ARID5A PHF19 PPHLN1 PLEKHA8 ASB16 DDX55 TDRD1 TMEM18 MCM9 MAN2C1 POLR1E PICALM FAAP24 ENPP2 RHBG LRFN3 TMEM156 TSNAXIP1 RBM47 SCG5 ISY1 DOP1B ABHD18 NFATC1 GSDMA KBTBD12 WARS1 CCL16 LARP1B TMEM74B COL13A1 FN1 LAIR1 REST NFYC MSS51 SRA1 ENPP6 CLUL1 DYRK1A ATG101 CDC42 DGCR6 ZYX SNX22 BMP1 POLR3G TTLL3 CXADR ROMO1 KAT6B MNT MIER1 METRN ABHD16A ZNF160 PFN4 SMARCAL1 UBA1 S100A13 CD276 KNOP1 EREG PPP1R12B WHR1 EIF4G1 ARL6IP4 PHAX MYL6 PMP22 MANBAL CTDP1 SELENOO MEN1 POC1B-GALNT4 BCAP31 CATSPER2 ZNF670 DLX2 CTNNBIP1 MRPL52 CEACAM8 CTSA MCM8 RAD51 NFKB1 PITPNM3 NR1H3 TRAPPC6A CRX PRKCZ ASAH1 MAPK7 SALL1 FHIT ZNF823 SLC35H1 ADK BRF1 ZNF181 AGO2 CSF1 SF1 ERC2 FGF2 ZNF764 HOMER2 PSRC1 YPEL1 METTL26 RAD9A WRAP73 PNMA2 MCRIP1 UVSSA CIAO2A FBXO6 HRAS FAIM VCPKMT DDX11 SEC23B FTSJ1 CCDC9B ADH4 RINL ZNF747 GOLGB1 SPTLC1 CDK5RAP1 ANKZF1 NRDC CSDE1 NCOA3 PAXX ZBP1 GPRC5C WDPCP DHCR24 TANK FYTTD1 CCND3 TLCD2 ANO5 BRD2 KCNJ5 PRR3 NOSIP FCAR PPP1R3F CDK1 CSNK1A1 CALD1 RAP1GDS1 KIAA1614 PARD3 NDUFB6 RBMS3 PLCXD3 ACP7 DYSF PTPRJ ZNF354A GEMIN7 THYN1 NDUFB5 CAPN10 FAM219A ZNF133 UGT8 CPM ICAM3 HK1 NCOA7 CTXN1 NOX4 TAF1C PSMA4 CLHC1 RALGPS1 WFDC8 LIMCH1 MLH1 MILR1 TSEN15 ROPN1L ABCB5 IKBKE PITPNM1 CELF6 CEP41 CHRNA9 C1QTNF2
Column: 12931_2026_3709_MOESM1_ESM.xlsx-up_at_24_h-gene

Genes (872): UEVLD RTKN SORL1 CAPN1 PSMB5 XKR4 UBE4B UBE2D3 MBNL2 ZMAT4 CEP170 CUTA RNF2 CDCA7 CREBBP KIAA0825 NR2F2 ZNF468 PDCD6IP LDAF1 ZNF286A RFX3 PCCA COQ8B LYPLA1 GINS1 SMARCAL1 FRK FAM161A TINAGL1 DCP2 FOXRED2 SOX13 HERC3 NIN SLC30A7 PLA2G12A PRR15 TMEM273 USP14 PGM3 SH3BGR TEFM ZNF530 MPLKIP PYM1 CDK2 LARP6 SEH1L SSX2IP EBNA1BP2 ACCS ASB4 PPP2R2A PROSER2 SIX3 SGK1 SLC16A5 REEP3 ZNF587 MFAP3 GTF3C2 PYCR1 RGS4 SETDB1 NEDD1 MAPRE2 NCOA7 BCL10 BIVM DEPDC1B PRDM10 ZBED1 HS3ST3A1 ANO10 DLGAP5 CLDN12 MAGED4B MANEA PAWR GPBP1 BAG6 BMAL2 TSEN34 SLC35G2 TTC39A EDNRB ASB3 RNF166 GLT8D1 ZNF568 ELOC C19orf47 TPRA1 ENY2 KIF23 HMGA2 ZNF607 RAB37 LCAT IKBKB AGO3 ARF1 KRABD4 TLE2 MPP3 IGFBP7 FLAD1 UQCC6 ARHGEF2 CRIPT TNFSF9 RAB40C BCAP29 LPCAT4 TANC1 PNPLA8 GALE MICB CLCN3 STAMBP GABRB3 FUZ NAP1L2 DNAAF4 MGRN1 G3BP1 SCARF1 S1PR2 IL6R IRAK2 TIFA CBX4 CIAO2A ZNF14 PDXP MED21 IL1RAP MAN2C1 PPARD SLC30A6 STK3 EPN1 CAPNS1 BTD LIMK1 FOXF1 BET1 STXBP5 TAF1A IPMK PEX11B TMEM169 TGFB2 SPRING1 AHCYL1 GHR SIRT2 PRMT1 GPR85 MPV17L ZNF681 ELK1 COPB1 XPO4 UQCR10 U2AF2 MB21D2 SCAF4 ARSK NCKIPSD ZNF200 LPXN POLD1 SHC1 MAPK14 CUL4A F8A1 SCD5 IRGM ADAR NIPSNAP3B PTPA PPHLN1 NCBP2 CLASP2 PHF12 RFXANK ZNF780A HNRNPF EHBP1 GRB2 ART4 SNAP23 ATF7 IER5L GPHRA EZH2 AHCYL2 RAB28 CD47 CRTC3 ZNF484 ZMYND8 POLR2M SCML1 SEC14L6 SPIN4 SHMT1 NFKB1 RWDD3 MAEA TTC7A VPS4A ZNF20 EPHA10 CBR3 HIPK1 ZFYVE9 MAP3K13 CAMK2G SUN1 IL33 MAPKAPK3 FLYWCH1 DPF1 ZNF367 USF1 RPS6KA5 PDCD2 TPD52L2 ZNF180 FOXP4 TP53 PIGZ NHLRC3 ZNF37A CDH7 SYT14 ZNF274 SLC66A1 SMG7 ZSWIM8 FOXN2 STRN4 FANCB MMACHC QKI MYO19 PAIP1 UBE2A TMEM121B TFG SMIM13 ULBP1 MCMBP EIF3C FGFR1 TBC1D7 ZNF813 GNAQ CDK5RAP1 RB1CC1 BAHCC1 PPP6C ZNF260 CSNK1E ZNF816 CARD19 METTL13 EXOSC9 GIPC1 MAP2K3 LEPR GLIPR2 FMO4 ALDH3B1 PALM BANF1 LNX1 ANKRA2 KCNK5 TUSC3 MECOM SOCS1 POU6F1 FNDC3B CHCHD7 RPL41 SIKE1 RNF170 PTPRD TMSB15B WDR62 GPR173 PPIL2 OTX2 AKIP1 COPS7B SNX5 DMRTC1B TENT4A NADK LRIT3 CENPH MYF6 SLC35C1 WBP1L ZNF84 IMMP1L EXOG B3GNT9 RNF40 GNB3 TMEM47 IGSF3 WASF3 MSANTD3 LUC7L MARF1 OSBPL8 ZNF543 LAMA4 TMEM100 B4GALT2 DYNC2LI1 SLC16A2 RIMS2 RUNX1T1 STK24 ARHGEF9 FBXO44 TRIM52 WIPF1 CHMP1A FAM110A RANBP17 C5orf15 BCLAF1 KCTD15 OCIAD1 DSP YPEL5 TNRC6B TMEM183A UPF2 TMEM131L DHDDS C1orf198 RNLS SPG21 UFD1 RFC5 LRRTM4 BTBD1 SMIM11 PLEKHA8 HIF1A PPARGC1A ADD1 CASP2 CPEB3 GOLM1 PDE7A ASRGL1 BBIP1 ANAPC11 ZNF473 FNTB KLHL3 DMD CD36 VLDLR LRRFIP1 DCAF17 HTATIP2 IFIT1 BCCIP PARN C7 WASF1 P4HA1 SLC48A1 FKTN THAP10 PHF2 ARAF ACOT9 TSC22D2 FPGT DRC9 ALS2 ARL6IP6 DORIP1 TMEM240 PHF20L1 KLHL17 SRSF10 FAM117A PABIR2 TRIM36 ARL4D ZNF549 EIF4E DDX19B WDR26 TTC39C ZIC1 FGF12 CNTNAP3B PRC1 MRPL42 SIRT5 CTPS2 AEBP2 SPRYD4 SIGIRR TUSC1 MAN1A1 EIF5A SUMF2 MRE11 BID TCEAL8 TIAL1 EIF4G2 FBXW8 RAB14 RRAGA SASS6 PIP5K1A SENP7 CDC25C CAB39 NT5C3A KCNH7 GATB ZFX KDELR2 NHLRC2 GUK1 FGFR1OP2 ZDHHC16 ING1 ZFYVE27 KHDC4 GYG1 DNM1L SUV39H2 ZFP2 SIX5 WDR4 CD164 BICD1 SQSTM1 ATE1 MED24 RNF146 RASSF8 CBFB MTMR14 TBP LSM12 CASP10 PHKA1 PGBD4 DNMT1 ZCWPW2 ATP8A2 GAN CHIC2 STAT6 TFAP4 FMR1 MYADM LYPD6B ATG16L1 WDR5B ABTB1 RFC1 RPL15 SPICE1 OS9 CTCF PLEKHA1 ADCYAP1 YWHAZ SKP2 STRN3 RHNO1 ZNF101 PCDH9 PPT2 TMEM177 ZNF28 TBCEL PBX3 FSBP MTHFS JKAMP MRPL47 LEPROTL1 DUSP7 PDE5A CFAP97 TMEM237 MARCHF2 ZXDB SLC45A3 AKAP13 PRR29 NIPA2 STRADA ZMYM2 DIO3 CYP1A2 MBOAT1 UGDH VMA22 ARSG ATAD2B MPPED2 PAFAH1B3 SPTSSA COG5 PLCB4 ANKRD26 PEX5 TMEM205 ZNF333 NEK3 TICAM2 PIP4P2 FST TCF4 REST MORF4L2 FRS2 SMAD6 LAS1L HROB SH3GL3 LACTB2 LRSAM1 DACH1 NME1 MXRA8 SIRT1 FEM1C TSPAN9 ATAD5 SLC6A6 METTL23 PAM NEMP2 G3BP2 TLCD5 SPTAN1 SOCS5 LIMA1 FBXO38 HTR1D ZNF195 STAU2 TDRKH LINS1 CSNK2A1 C22orf39 THOC5 RAP1B FAM89B PSMA1 CYRIB RAB6D TCAF2 CENPO NIPSNAP1 ZBED5 MC1R ZNF444 CCDC171 EAF2 POLE2 WDR33 ENOSF1 SLC26A4 QTMAN ZNF429 TACC1 DEPDC5 AXL STMN1 RERE GPAM OSGEPL1 MEF2C CAV1 GMPR2 RTN2 EIF2AK1 SYK SCRN1 PCDHB8 IGDCC4 CLCN5 NPY1R TRAPPC13 PDLIM5 TCF3 ZKSCAN7 TMEM117 FOS GRAMD4 ZNF121 UBQLN2 RIPK3 ZNF322 PCDHB15 SEMA3E KAZN NGLY1 CNTNAP2 ZNF614 RBM24 TAF9 CENPL OLFM2 IGF2BP3 NEK7 RBM43 SDCBP CEP57L1 CNOT2 HS3ST3B1 ARHGEF1 RFFL ARID3A CSAD MIER1 SIX1 CASP7 ARHGEF11 PEX26 PON2 SMAD7 ITM2A KDM5C MED30 PLEKHB2 PIP4K2C SDC4 TMEM258 DIPK1A SETD4 CEMIP2 CEP55 SLC43A1 LENG8 RP2 MEF2A COPZ2 SYNCRIP CDC42EP2 TADA3 MGAT1 LTBP4 ZDHHC4 MRC1 ATP23 PCDHGB7 NADK2 DMRTA1 CMTM8 CAPRIN2 SPAG9 FAM76B PSMG3 SOX8 PXYLP1 CYP2U1 BCKDHB CCDC120 CEBPD ANXA2 ELFN1 ANXA2R ACTMAP ZNF780B DPH5 ID3 AP4S1 EHD2 DGCR2 NPM1 SUCNR1 ATP5PF STAP2 CENPA HMMR SCUBE3 STRBP COP1 KLHL2 TMEM14B RAPGEF3 LYRM4 NDFIP2 ZNF202 RBBP5 TMEM51 CDC42SE2 EML4 ZNF613 ZNF181 AURKA MINK1 IDNK GAB1 ZSCAN5A ATP2C1 C18orf32 ZC2HC1A INTS6 PTK2B RPP14 COASY CPNE1 ENDOV SLC26A6 ICE2 SMAD9 STAT2 SLC30A5 DAB2 ECD CCDC183 VAPA TBC1D19 CPED1 TCEAL1 MUTYH MRPS33 DRAM2 ZBTB25 MICA EPB41L5 DSTYK ACP5 NOS3 VPS26A CTH NGFR CYB5R5 QTGAL ZSWIM4 CBX8 HAS2 ABHD14B BACH2 BRD2 DMRTC1 NDUFC2-KCTD14 COA6 OR2A1 SETD6 TYMP TTBK2 ASB11 PTPRA RAP1A CFAP418 ZNF644 TBX18 OR2A42 KMT5C ZNF582 VPS29 TSHZ1 GTPBP1 SLC46A3 KLC2 PHF6 HDHD5 CLUL1 LBX2 USP15 TCF12 OGT DEPDC1 NUSAP1 ERLEC1 VAX1 STIL DCAKD AKR1A1 GET1 DPYD ZMAT3 MYLK PIGF ADSL ERG RBBP7 METTL6 LMO7 USP1 TRAM1L1 SRRT BUD23 THAP2 NXF1 SLC22A4 BEX3 ZNF706 INPP4A ZNF790 ZNF860 VPS13A BABAM2 SPHK2 UBE2C NBPF15 BBS4 GIPC2 SCARF2 BMP2 ZNF415 MEIS2 ZNF626 EFNA5 ABCA5 EEF1D HAVCR2 CADM1 SLC39A9 NAB2 SGO1 GNL3 PCDHB3 KEAP1 VCAN C1orf210 USP33 AK3 PRSS16 IL17D TMEM259 NCOA4 SRGAP2 CAMTA1 C1D TUB UBL3 VGLL4 PCDH18 PSMC2 ATP1B2 RCAN1 ZBTB34 TMCC2 EXOC6 NEURL4 PCMTD2 KCNN2 ACVR1B MEST MOSMO ZNG1F KLHL7 PBX1 TMTC4 WEE1
Column: 12931_2026_3709_MOESM1_ESM.xlsx-down_at_24_h-gene

Paper: PMC13520393
